Source: Rummagene, which extracts columns of genes from supplementary tables. Genes are given as human symbols even where the study used another organism, and not in the table's order.

Genes (8): EIF2AK3 EIF4G1 GAPDH GSK3A IGFBP1 MBTPS2 PSMC6 SHC1
Column: 12672_2025_Article_4240.nxml-Table_1-Genes

Paper: PMC12816473
